Paper: PMC12289921 (part 7 of 13)
Source: Rummagene, which extracts columns of genes from supplementary tables. Genes are given as human symbols even where the study used another organism, and not in the table's order.

Column: 41467_2025_62099_MOESM5_ESM.xlsx-ALV-03-116-01-Gene_Symbol
Genes (1240): RPS27 CLTC NT5DC2 POTEJ HDGF LMNA NCBP1 PUF60 RBBP4 NOMO1 CNDP2 HDAC2 FHL2 POLR3B ADAR EBNA1BP2 ATP5PO APEX1 H4C1 KLC1 KPNB1 EIF3I VCP CALR RPL21 MIOS FYTTD1 CHCHD3 KLHL13 POLR3A HSPB1 RAB11A CAP1 COPE NOP2 ANAPC4 AVEN CPSF7 POLR1G PCMT1 CPNE9 IARS1 SRSF5 GIT2 RPL36A MYH9 POLR1E HIP1 GLUL SEH1L PRRC2A MORF4L1 LARP4 FDFT1 TIMM13 UPF1 MRE11 HNRNPA1 GIT1 MTA2 WDR7 HDLBP PPA2 RPLP0 PSMA6 DDX19B TRIP4 PCBP1 DDB1 CALU AP1B1 SKIC2 GSTP1 OXSM LRRFIP2 RACK1 SHMT2 NTPCR SEPTIN9 PDIA6 STIP1 NLE1 RPS3A RAF1 ACADM CSTF1 RANGAP1 GFPT1 ALDH18A1 NOL6 ZNF219 FLNC DYNC1I2 RPL4 CALD1 STRBP TCERG1 CNOT7 EIF3F MTA1 MRPS31 SART3 PDLIM5 DARS2 HNRNPM NOLC1 CAPRIN1 EXOSC5 GALC EMG1 SART1 TBC1D5 SRP54 PYCR1 IGF2BP1 TUBA1C TUBB6 U2AF2 CCNB1 HADHB STEEP1 NCOA5 MED15 DPYSL2 MCM7 SND1 ARPIN RBBP7 PSMA4 CRIPT RSRC1 RPS8 CCDC134 SPTBN1 EEF1B2 ILF3 RPL32 PPP2R1A XRCC4 FAU CSTF3 EIF2S3 MAP2 RCL1 NUP98 COPZ1 MRPS34 RNF2 ANAPC7 RAD21 TBL1XR1 POLDIP3 ALDOC DNAJB6 CRBN PRMT1 WAPL KHSRP WTAP EIF3D SAP18 SNU13 PSMD1 RPP38 ATP5F1A ATAD3A RCC1 MCMBP MYBBP1A RFC3 MRPS25 RBMX DHX33 RUVBL1 HNRNPAB SMC3 YWHAQ CNOT1 MRPL37 SNRPD1 KIF5B TUBA3C CAPZB SEPTIN8 PRDX3 DIABLO DCX RPS4Y2 LRPPRC DDX28 DAP3 TPP2 BRAP AP2A1 RALY THRAP3 ZFR SKP1 NXF1 RPL11 HSPBP1 WIZ DDX6 POLR3D ETF1 RAE1 MKI67 TRAP1 RPL27A ESYT2 GPATCH4 HNRNPR CACYBP SKIC8 HSPA9 POLR2C PRPF3 H1-5 POLR2E NOP16 MTPAP HSPA1L TACC2 PPP6C KDM4C MDH2 ACADVL DSP HCFC1 SMCHD1 PPIL2 MYO1B MRPS28 SLC25A6 ACAT1 RBM34 IMPDH1 RAN CENPV YARS2 TRIM29 DHX38 RBFOX2 TFG PSMB2 TOP1 PSMD13 RPL8 PRAME UBAP2L EIF3H RO60 CBX2 SSR4 ASCC1 DNAJC3 CTNNA1 RPS17 KIF2A PPP2CB PLBD2 ACTR2 MRTO4 VRK1 RRP9 RTL1 MBD3 C1QBP CHCHD2 VIM ZNF672 TFAP2B GAPDH GSK3B PGK1 COX4I1 PCMTD2 SNRPE AIMP2 TFAP2A FUBP3 SF3A2 H1-0 MAD2L1 RARS1 NDUFA8 HNRNPUL1 PLRG1 REPIN1 CAAP1 RBM28 PSMD7 ELOB HNRNPL SEC13 NOL11 ZNF512 MOGS PSMA3 RPS3 VARS1 MCRIP1 TSLIG3B CSNK2A3 RPL5 SETSIP VPS26B SMARCE1 CSNK2B MRPL11 HABP4 PSMD14 UTP15 NSF PRRC2C GAP43 MARS1 HSPA1A PDHA1 CNP PAXX PSMB4 DCTN1 HNRNPF PSMD6 VPS29 RTRAF AFDN TRMT6 GATAD2B GRWD1 SF3B1 DHX40 MAGED2 SEPTIN7 YTHDF2 AP2B1 PTGES2 DDA1 PGAM1 CBX3 CD2BP2 RPS27L HSPD1 RPL12 CSNK1D MTHFD2 EWSR1 SMC4 DYNC1H1 PHGDH MAB21L1 WDR43 MCTS1 TUBB1 NONO DECR1 SNRPG SMC1A DRG1 PSMC4 FASN RAB7A NME1 RPS12 PSPC1 TFAM PPP1CC CPNE8 SNW1 ENAH HNRNPU P4HA1 CCDC124 RAVER1 EZR TRIP13 CWC15 SNRNP40 MSI2 MSH6 WDR11 PRMT5 INTS14 CMBL CDKN2AIP CKAP5 NUP88 C1orf35 SKIC3 CCAR2 CSTA TBL3 COPA PCBP2 PSMB6 EIF3J VPS53 RPL28 HNRNPUL2 SNRPD2 GATAD2A PPT1 PRPS1 FEN1 DDX39B NHP2 NARS1 TCEA3 EML4 FHL3 GTF2F1 PLD3 GLUD1 MAP4K5 PA2G4 PABPC4 EXOSC3 SMARCD1 WDR48 HRNR ERH TCF12 EPRS1 UMPS EIF2B5 MCM5 EIF4B GNE TIMM50 YARS1 CTSB ACTL6A CDK1 RPL35 EDF1 PAAF1 ARHGEF7 PHC2 CRYBG3 TRA2A NCDN LRCH2 BASP1 TRIM21 PCMTD1 CWF19L1 NOP53 EIF2B2 PSMG2 TMPO CHLSN SUPT16H TFB2M RPL7A RSL1D1 EIF2A MYEF2 EXOC4 NBN EIF4A1 EIF4G2 GTF2I MAP4 MANF PPIG RDX DDX49 CHD4 CCDC59 EIF4G1 RP9 PPM1G EEF1A2 PFKM DNAJC9 EIF3E CORO1C SMG9 SMARCD2 POLR2H PFN1 EED SERPINH1 EIF6 IWS1 RPS14 ZNF207 DNM1L NBR1 FBXO21 HNRNPA2B1 EIF2S1 SMARCB1 FKBP3 PPP1CB SLC25A12 PDLIM7 MYL12A TJP1 RPL17 FAM162A EXOSC2 NEDD1 SERF2 PCNP AURKB DBH PSMA7 DDX47 PSMC3 RAB3GAP2 AARSD1 SYN1 CALM2 MCM6 HSPA5 CMSS1 RBM17 RPL38 RPS26 NDUFA9 UBR1 RPL35A GTF3C4 AP2M1 PPA1 DSC1 GAR1 NOP56 FLII CDK9 SRPRB PRPSAP1 LRRFIP1 CSNK2A2 XRN2 PSMB5 RSU1 NDUFS2 INA TUBB4A NAGLU RBM39 RPS20 INSM2 PKM PSME1 HMGB2 DDX3X CTPS1 GNB2 CCT7 RPL15 RPS13 ATP5PD WDR77 TOMM34 RBM8A COPG2 CCT4 PNPT1 CAND1 ALDOA CPSF1 RPS15A SRSF6 RPP30 RBM10 PYCR2 SRSF7 UTP4 GLYR1 AIFM1 MCM2 MYL6B KAT2A PAICS PPOX RPS16 CBX1 HSPH1 ALDH16A1 SNRPB2 TRIM28 POTEE RBM7 RPS23 MTREX HNRNPA3 DHX35 HSP90B1 ATP5F1B SASS6 STAU1 HSPA6 SPTAN1 TCAF1 H2BC4 ZCCHC17 NSRP1 SF3B2 ARGLU1 PSMB3 LARS1 CCT8 PRPF6 PSMC2 HMGN5 TSSC4 UQCRC2 CHAF1B ERGIC1 DNAJA1 PSMA2 ACACA SF3B6 ARHGEF6 MARCKS IFIT5 FRG1 RPN1 FNBP1L GART ELAVL2 PSMD2 CHAMP1 FARSB EIF2AK2 ACTR1A GNAS SEPTIN11 ABCF2 RFC4 HSPA4 LUC7L3 SF1 CYCS RPLP2 P4HB HNRNPCL3 DTD2 SMG8 RPS29 GOT2 DNMT1 FECH TCOF1 RPS19BP1 FOCAD FBXW5 TTC5 STMN1 TARDBP PFKP DDX21 ACLY MRPL16 CDK11A MRPL19 CTNNBL1 SNX27 RPS15 GANAB MRPL12 AIMP1 ATXN2L NDUFS5 DDX1 MTA3 PSMD5 SRP72 MCM3 RPS25 CDC27 DKC1 MRRF NDUFS1 EEF1G RPS11 MATR3 TRA2B DERPC RAD50 RPL22 PPWD1 RPS7 ATP1A1 SEPTIN3 EIF3A ENO1 FBL RPS19 ACAP2 DPYSL5 KPNA6 HTATSF1 PSMC6 RPL26 SF3B3 DDX46 SYNCRIP PRDX2 RCN1 BSG RPS5 FBLL1 NAP1L4 RBM14 XRCC5 POP1 MTHFD1 ATP5F1C TLE3 DDX50 COPB1 UCHL1 ACAD9 POLDIP2 PDK1 ACTR10 UGGT2 RPS6 HSPA2 SF3A3 SEPTIN2 PPP1CA ECD HNRNPA0 GLO1 MRPS12 PSMD10 DSG1 RTCB PPAT NAP1L1 TUBB3 CHERP FUBP1 MRPS7 SCML2 BCAS2 EIF3B SRSF9 ZNF346 MRPL39 RRP7A WDR82 RPL24 RPS9 KARS1 YBX1 ELAVL1 PHB2 NDUFA6 GLUD2 SNRNP200 RFC2 NKIRAS2 ME2 NDUFA5 CAD TTLL12 SEPTIN6 DHX30 IMPDH2 XRCC6 SEPTIN5 ARF4 PRPH ACTG1 TUBGCP2 POLR3C HNRNPDL JUP EIF4E PRDX6 DARS1 NUP155 SLC25A5 NUDT21 HSP90AA1 TUBG1 FARSA VWA8 ELAVL3 POLR1D ENY2 ALDH1B1 GCN1 MAOA CSE1L RMDN1 SRP14 MORF4L2 STRAP DDX17 SSBP1 POLR2A MRPS16 RRP1B U2AF1 MRPL3 KLHL9 LIG3 NOP10 CCT5 CSDE1 PDK3 PYM1 PRDX4 RPS18 THOC3 PSME2 RPS24 RPL6 ELOC ZW10 HTRA2 PSIP1 RFC5 TARS1 VPS35 DHX9 VAT1 PDS5A SERBP1 CSTF2T RPL13 CLTA WDR5 PEBP1 NPM1 VPS26A DNM3 EDC3 CCT3 SUB1 RPL23A RCC2 G3BP2 ZC3HAV1 EFTUD2 CDC73 ACTR3 TCP1 MRPS15 ALKBH5 MRPS23 HNRNPH1 RPL10A HSD17B10 PTBP1 DCTN2 HSPE1 SSRP1 VPS4A GPHN RPL34 YWHAE PARP1 GTF2B SFPQ RBM22 AP3B1 MRPS17 SLIRP SMARCC2 UTP18 COPS3 PSMD8 CAPZA2 RPL36 MRPL14 IGF2BP3 TRMT10C PHF5A PARK7 API5 MIS18A LMNB2 GTF3C2 ZRANB2 MACROH2A1 MDN1 NAA50 DYNC1LI1 GTF2F2 AP2A2 PSMD12 SRSF3 NUMA1 SNRPA1 TAF4 DNAJB1 SRSF1 MYH10 SRP9 RPSA SRSF2 STAG2 SLC25A4 RRS1 DENND1A CCNK TUFM PNN SNRNP70 HSD17B4 RPL19 CDC23 HNRNPD THOC1 HNRNPC DCAF7 SMARCC1 SLC4A1AP ADNP NUP153 RPL27 RPL31 CCDC86 MAP1B PDIA4 IK KIF22 PSMD11 VPS51 GATA2 MRPL43 UBTF PRPF8 SNRPA CNOT10 EIF4E2 CHTOP ALDH7A1 POP4 SNRPB NUP188 EIF1B PSMB1 PLOD1 PIN4 PSMD4 HSD17B12 SLC25A3 ABCF1 EAPP COPB2 ERAL1 NDUFAF2 USP14 TPX2 ARPC2 PBDC1 EXOC1 IPO9 LDHA ACTN4 PPIH HARS2 ASL BAG2 FLNA NOSIP NSA2 SRFBP1 WDR74 CDC5L U2SURP EIF4A3 FMC1 SAP30BP TXNL1 COPG1 BCLAF1 SAPCD2 MYL6 DNAJA3 TUBB2A RPL37A ATP6V1B2 EIF2B3 NUP62 TRMT112 EIF3K AURKA TPI1 PPIB KLC4 DDX23 KDM1A STAG1 PLOD3 RBM15 SSB NUP93 H3-7 HSPA4L RPL14 RPL9 VASP TRUB2 BANF1 MDK BCHE CKMT1A SARS1 AKIRIN2 SLC25A13 CSNK1A1 HNRNPK DCTN4 YWHAZ HNRNPH3 SFN WDR83 EIF2B1 RPS2 DIMT1 NDUFAF3 MAP7D1 DCLK1 YWHAG MAP7D2 CFL1 FKBP4 NHEJ1 RPL18 DEFA3 CCT6A DNAJC10 GPATCH11 POLR3E FUS HDAC6 RPS28 RUVBL2 ALYREF ZNF22 PSMC5 RPL7L1 SMU1 PPP4C MARK2 TCP11L1 PRPF4 FH CCDC137 RPL18A ISYNA1 AP3M1 NOP58 DNAJA2 ILF2 BUD31 PSMA1 ZNF146 ETFA AAR2 GDI2 MAPRE1 RBM25 FCF1 INTS13 PRPF38B THOC6 SAMHD1 TSLIG3A BAIAP2 CSTF2 DOCK7 CLPX PDS5B PLG PPIL4 ATXN2 SRRM2 SMC2 PRPSAP2 PDHB IGBP1 PSMD3 LANCL1 SRP68 PDE4C NUP214 TLE4 COXFA4 CCT2 SRRT DNM2 COG4 FXR1 GPI NDUFAF4 PRSS3 SUGP1 DERA EIF3L METAP1 CUL2 HSP90AB1 H2AZ2 DDX39A RPL7 SMNDC1 KIF5C CFAP20 TXLNA RCOR2 MCM4 POLR1C PRKDC SYNJ2 PGAM5 AQR USP39 LMNB1 GFM1 ABCE1 EEF1D NMT1 RPL23 CNOT9 NCBP2AS2 PSMB7 CNN3 SNRPD3 CSNK1E NUCLEOLIN LDHB EIF3M CLTCL1 SF3A1 NUP35 KNOP1 G3BP1 RPL30 MRPS35 EXOSC7 CAPZA1 PRPS2 DEK TUBB PFKL TPM1 QARS1 MSN SPAST PDIA3 H2AX C3 TFIP11 PSMA5 PAF1 ABHD10 EIF2B4 SRP19 EIF2S2 CBX8 RPS4X RNPS1 MRPL1 H1-3 POLR2B TMEM33 ARRB2 UCHL5 EEF2 HNRNPA1L2 IDH2 WBP11 RPL3 YTHDF1 RPL10 PSMC1 PABPC1 GADD45GIP1 PAK1IP1 DDX5 ALB NIPSNAP1 PFDN2 POLR1A HP1BP3 TUBA1A PHB1 ZWILCH UBR2 DHX15 EIF3G NDUFS3 TUBA4A EXOSC10 HADHA ANAPC1 ADRM1 NUP50 USP7 HDAC1 SLAIN2 DLST VPS16 SRPK1 RBM4 KLC2 BUB3 MRPS27 PPIE UBE3A PAXBP1 ARL6IP4 PRPF19 KPNA2 HSPA8 ACIN1 EEF1E1 RCN2 KHDRBS1 PSME4 HDAC10 TSEN2 POLR1B CIRBP FSD1 GTF3C5 WAC ARCN1 DDX41 PCNA PSME3 LRRC59 H1-10 GSS SDHB RPS10 DIS3 EIF3CL

Column: 41467_2025_62099_MOESM5_ESM.xlsx-ALV-04-019-01-Gene_Symbol
Genes (1206): RPS6 WAPL EIF4G2 DOCK7 ALYREF POP4 NUP188 SEPTIN5 VCP CACYBP FARSA YTHDF1 KDM1A RPS4X MSH6 DHX38 MYO1B PUF60 U2AF2 CHAMP1 SSBP1 RPSA TRIM28 VIM PPA1 PDHB PHB2 RARS1 PPIL4 CAPZA1 MAB21L1 FLNA AP2M1 CCAR2 RANGAP1 LMNA TUBB6 TMPO HNRNPA0 CLTCL1 NOSIP GSTP1 PPP1CA MCM7 FBLL1 SPAST RAB11A OXSM DPYSL5 SKIC8 GLUD2 IKZF2 SUGP1 RPS16 CSNK1D NKIRAS2 COXFA4 RPL22 ACTN4 NONO MBD3 EIF4G1 COPG1 ADNP SYN1 FEN1 PCBP2 HNRNPK NARS1 NBN FBXW5 ERGIC1 TLE3 SRP72 EZR NUP93 PYCR1 EFTUD2 AP1B1 SETSIP SERBP1 EIF2A GART SMARCD2 MIOS PFDN2 RPL37A ABCF1 PSMB2 NUMA1 SMC3 ARPC2 PPWD1 UBTF NOP56 SMC1A POLR2E MTPAP DIS3 FH SEPTIN8 HNRNPA1L2 SF3B6 MCM2 DDA1 HNRNPA2B1 EWSR1 DAP3 POLR3B MAOA TBL3 GALC NUP50 EDC3 MRPS15 NOP58 SAP18 CSNK2A3 MTREX GPI COPG2 CHERP CMBL TUBB RBFOX2 PRPSAP2 GTF2I MDH2 MTA1 NSA2 RPL18 RPS17 SLC25A12 TCF12 PSMB5 SRSF7 HADHA PABPC4 CDK1 SAMHD1 PSMD5 PPOX SF3B2 MRPL16 AP3M1 POLR3D ANAPC4 CORO1C RAN DHX35 HSPA4L GAR1 PAXBP1 MANF NOLC1 PSMD11 GIT2 SRPK1 TCAF1 PAAF1 FAU PRMT1 VPS29 NHEJ1 RPS8 RPL24 MORF4L1 SLAIN2 DCX UBE2NL EIF2B3 DECR1 LRRFIP2 FSD1 HELLS BCAS2 SYNCRIP MAP4 XRCC4 SERF2 NLE1 CKMT1A GNE STAU1 RPS23 ANAPC7 RFC3 ILF3 TOMM34 RPLP2 GPATCH11 ENO1 PSMB3 SNRNP40 CSNK2B UBE3A XRN2 TUBGCP2 RPS28 EED PHGDH RPL27A APAF1 EIF4B GFM1 LIG3 CENPV PRDX6 NOMO1 RNPS1 CNDP2 UBR2 INTS13 CDC27 CTSB PRDX3 EAPP PAXX POLR2A ELAVL1 AIFM1 MYEF2 THOC6 PPAT STEEP1 KDM4C EIF3J TFAM GAP43 SNW1 SMC2 TFAP2B PRPF19 RFC5 SMARCC2 RACK1 ECD PSMD7 RPL14 RFC4 HSP90B1 PFN1 HNRNPD RPS9 FARSB GRWD1 MAP4K5 SFPQ KNOP1 LARS1 ASCC1 RPL6 HDGF ZNF512 RPS26 PLCB1 RP9 PSMA3 DDX49 POLDIP2 PNN HNRNPC RBMX RPL27 TAF4 ARPIN CTPS1 RPS27L SF3A1 TFAP2A EIF4E INA RFC2 DHX30 SEPTIN3 BASP1 RBM15 IARS1 SKP1 RPL26 CCDC137 TRMT6 PLD3 NUP62 ZW10 SEPTIN6 UTP15 NCBP2AS2 CDK9 U2SURP RPL36 TBC1D5 HNRNPU RPS15A DHX15 EIF2B2 KIF5B LRRFIP1 MRPL19 ZNF219 TXNRD1 RTCB MTHFD1 DYNC1I2 NAP1L4 VPS26B DYNC1H1 KLC1 PRMT5 DNAJB6 DKC1 PSME2 NDUFS3 PRDX2 STRAP LRCH2 IGBP1 MRRF ACTR1A PSMC5 CALR PRRC2A RAB3GAP2 CCDC124 H3-7 CNN3 IFIT5 ABHD10 MRPS12 POLR3C EIF1B RPL18A AP2B1 MRPL37 PRPSAP1 HNRNPDL GLO1 EIF3F RPL35A LRRC59 HCFC1 CCNK HNRNPL RPP38 SNRPD2 MCM6 DDX3X CCT7 RPL12 ERAL1 EMG1 HNRNPCL3 WBP11 NDUFA6 ERH MCMBP RPL17 SRP54 TRUB2 EIF3L WIZ GTF3C5 PARK7 EIF6 MATR3 RBM39 AURKB PSMD6 FHL2 HSD17B12 RPL35 TTC5 SRP9 CSE1L ARGLU1 DNAJB1 CDC73 AARSD1 MYBBP1A PSMA1 RSRC1 RBBP7 EIF3G RPL34 CSTF2 EIF3CL TUBB2A TUFM RPL4 UTP4 TPM1 DDX19B DCTN2 CRBN SRSF6 DNM2 PYM1 SUPT16H EIF3M MKI67 CPSF7 ALDH16A1 PRPS1 USP39 POP1 PCBP1 SASS6 ABCF2 CCT6A ALDOA WDR83 DDX6 NOL11 ATP5F1C ABCE1 POTEJ ZFR POLR1D PSMC3 ZNF207 POLR1C HDAC6 H1-10 LDHB SAPCD2 TUBB4A STAG2 TAGLN2 BUB3 RBM7 EBNA1BP2 RPS2 TCOF1 HDLBP PDIA4 SLC25A4 RBM28 SRPRB COPB1 DNAJC9 FLNC SNRPB VPS53 RALY EIF2S2 CFAP20 FYTTD1 MRPS23 ADAR ATXN2 IRF2BP2 CAP1 NMT1 ALDH7A1 PPIE GAPDH PGAM5 C3 HBG2 PARP1 SNRPF TSLIG3A PRAME CBX3 SNRPD3 PSMA5 HNRNPAB PSMD1 FUS RPS4Y2 GTF2F1 NBR1 NUCLEOLIN NAP1L1 PRPF6 EEF1D TXNL1 VPS51 WTAP DSC1 PRPS2 ZBED3 PPP6C RTRAF ETFA EEF2 DDX46 CPNE9 EIF3I INTS14 NDUFA9 COPE CCDC86 PSME1 PFKL CSTF3 RMDN1 SRRT BUD31 MRE11 PPIL2 HNRNPUL2 RPS18 POLR1G MSI2 VPS4A QARS1 ACTG1 MTHFD2 SF3A3 PRRC2C SARNP TPI1 U2AF1 IKZF4 LANCL1 VASP EIF2B1 AHCY SND1 VWA8 ATP5PO CSTF2T RCOR2 SMCHD1 IGF2BP1 ARCN1 EIF2S1 ARRB2 UBAP2L PDK1 TCEA3 ASL SMG9 CCDC134 SMNDC1 KAT2A ZMYM2 STMN1 HRNR PPA2 RPN1 NSRP1 SRP14 PSMD14 NSF PYCR2 CLTC MAPRE1 TARDBP MARS1 INSM2 DDX39B TLE4 MAGED2 RPS3A SRP19 TACC2 ZBTB26 SNRPD1 ZWILCH FUBP3 GSS SMU1 CNOT9 CAPZB COPB2 HNRNPM DIABLO WDR48 VPS26A PSMC1 PSMA4 FECH SNU13 TPX2 AFDN PDIA6 FBL H4C1 SDHB AAR2 SNRPA HSPA5 MAP2 ATP6V1B2 SF3A2 RPS7 RO60 RPS3 MRPS27 NAGLU CAND1 COG4 NDUFS5 PRPF3 FMC1 RPL10 TOMM70 GTF2F2 BANF1 CPNE8 BCHE USP14 DBH RPS15 POLR3E SLC25A3 NHP2 FAM162A TSEN2 RPS10 NOP10 MDK NUP35 CHCHD3 MNAT1 HSPA2 RBM25 RPS29 SMARCC1 POLR1B PLG HNRNPF MRPL43 RPL30 PNPT1 SEH1L STRBP IPO9 FNBP1L RPL13 CALM2 SMARCE1 TUBB3 RDX CKAP5 CDC5L CNP KPNA6 THOC1 YARS1 KHSRP WDR7 SLC25A5 H2AZ2 CLTA SMG8 STAG1 TUBA1A VRK1 DSP EIF3A HNRNPH1 USP7 RCL1 MRPS35 FRG1 MDH1 ESYT2 XRCC6 VPS35 PRPF4 RPL11 GNB2 CCT8 PSMC4 DSG1 CAPRIN1 HSP90AB1 HSPE1 PABPC1 SSRP1 PSMD4 RBM8A RBM14 HSPA8 NASP NME1 PSMC2 SRP68 PRDX4 KPNB1 GOT2 ATP5PD TIMM13 ACTR2 FBXO21 CHAF1B CSTA SSB CBX8 SLC4A1AP GPHN DDX47 WDR5 MSN RAVER1 DNAJA2 CRIPT CIRBP ALDH18A1 YWHAG UPF1 PFKM PSIP1 SNX27 DDX39A ACADM TJP1 CWC15 WDR77 GPATCH4 HADHB YARS2 AIMP2 CMSS1 DDX5 SSR4 GCN1 EEF1B2 SKIC3 FKBP3 TIMM50 EIF2AK2 GLUL EIF2B5 MCM3 SRRM2 LMNB2 DDX21 YWHAE LARP4 PCNP HDAC10 RUVBL2 IDH2 RAF1 PKM MRPL11 NCDN PDLIM7 UTP18 GTF2B PDLIM5 SRSF3 MAD2L1 PAK1IP1 ACO2 CHTOP GATA2 ZRANB2 CUL2 ACTL6A HSD17B10 DHX9 CDKN2AIP CSNK1A1 TRIP4 SMARCD1 MRPL3 HSPA1L NUDT21 HSPD1 PCMT1 AVEN MYL6 PSMB6 RPL23 PFKP CHCHD2 MRPL14 SNRPB2 RPL9 PDS5B G3BP2 NUP98 RPL28 ATP5F1A ELOC PRPH SUB1 TXLNA GNAS CCNB1 HSPA4 PTBP1 RAE1 HSPH1 DNAJA3 HSPBP1 YTHDF2 WDR11 PSMB4 LDHA ZCCHC17 HNRNPA1 CCT2 PHF5A PDIA3 PPP4C CHD4 AP2A1 TRMT10C NOL6 RUVBL1 POLR2C RBM34 MRPS31 NPM1 XRCC5 METAP1 ZC3HAV1 TRA2B PEBP1 MCM4 DIMT1 CFL1 PLBD2 ELOB PDHA1 HP1BP3 CDK11A P4HB SMC4 SNRNP70 TUBA3C DERPC EIF2B4 RPL7A PSMD10 DDX17 KLC2 WAC NDUFAF3 SALL4 ACAD9 EIF4A1 POLR2H DHX33 RBM10 SPTBN1 TFB2M RBM22 MED15 LMNB1 NIPSNAP1 PBDC1 UBR1 TRIM29 POLR3A MORF4L2 C1QBP SNRPA1 RPL38 CD2BP2 CAD IRF2BPL EEF1G RPS25 CAAP1 RBM17 HDAC1 NTPCR PSMB7 MAP7D1 MYL6B PDK3 EPRS1 GADD45GIP1 CDC23 MARCKS PSMA2 NDUFAF4 WDR43 RPL8 GFPT1 NUP155 RPL3 ALDOC RPS24 MARK2 DARS2 ENAH TUBB1 RPL5 RBBP4 PIN4 NUP153 FUBP1 PCMTD2 ATP1A1 TCP11L1 SERPINH1 CBX2 AP2A2 TCP1 HSPA6 NDUFS2 RRP7A GLYR1 ENY2 MCTS1 CCT3 KLHL13 MTA2 RPS14 CCT5 RRP9 FOCAD SHMT2 HNRNPH3 SPTAN1 MYH9 ACADVL SYNJ2 PPT1 DERA IK MAP1B SLC25A6 NUP214 CRYBG3 RPL15 RPL32 PDE4C TUBA4A NUP88 RTL1 PRSS3 RPS12 H1-0 TOP1 COPA NEDD1 FKBP4 EML4 WDR82 SARS1 GATAD2A RPL31 H2AX PAF1 HARS2 PHB1 RPS13 AIMP1 PPP2CB ALDH1B1 CCT4 NDUFAF2 PPIB DNAJA1 RCC2 RNF2 DNMT1 UCHL5 MCM5 HMGN5 ARL6IP4 ATAD3A LUC7L3 LRPPRC DRG1 FLII CAPZA2 CHLSN SEPTIN9 POLR1E UGGT2 CLPX PSMD8 SEPTIN7 PAICS FXR1 ACAT1 CTTNBP2NL DDB1 SRSF9 FHL3 FASN MYH10 ME2 PSMD13 RCN1 POTEE CWF19L1 RPLP0 TARS1 MDN1 UQCRC2 PRPF8 RPL36A CALU EXOSC3 CPSF1 SRSF1 SCML2 HSD17B4 COX4I1 RSL1D1 SNRNP200 DYNLL2 GIT1 YBX1 RPS19 COPZ1 ILF2 NOP2 ACIN1 MAP7D2 YWHAZ MRPS17 EIF3B HSPA9 NCOA5 HNRNPR DLST PPM1G HNRNPA3 PPP2R1A CALD1 EDF1 PGAM1 PSME3 H1-5 HDAC2 DARS1 MYL12A SART1 SEPTIN2 DCTN4 EEF1A2 CSDE1 JUP PSMA6 HMGB2 SF3B3 SKIC2 HNRNPUL1 PPP1CC ALKBH5 PSPC1 SLIRP ZNF672 DEK EXOSC2 ATP5F1B SF3B1 TSLIG3B RPS20 DCTN1 EIF4E2 DDX1 PGK1 PSMC6 SRFBP1 RPL7L1 NOP16 RPL7 AP3B1 POLR1A ELAVL2 KIF22 EXOC4 MRPS28 BAG2 EIF3K KARS1 ACACA TUBA1C P4HA1 CTNNA1 UCHL1 GLUD1 G3BP1 PSMA7 RPL10A HIP1 DDX28 NDUFA5 PLOD1 POLDIP3 SELENOH SEC13 AKIRIN2 ACTR10 GATAD2B TPP2 DDX41 PDS5A TCERG1 DPYSL2 RPL19 KIF5C ARHGEF7 EXOSC10 PCNA GSK3B HSPA1A TUBG1 EXOC1 SNRPG PRKDC IMPDH2 PTGES2 DDX50 RPS5 EIF2S3 ARHGEF6 EEF1E1 NOP53 REPIN1 RAD50 HTRA2 CSNK2A2 VPS16 RPL21 MRPS16 FSCN1 TRIP13 CSNK1E PSMD2 STIP1 HTATSF1 TBL1XR1 PSMD3 KPNA2 HSP90AA1 SFN RPS11 RBM4 TSSC4 BCLAF1 APEX1 DCAF7 POLR2B CTNNBL1 EXOSC7 GANAB TRIM21 ELAVL3 PSME4 TRMT112 RPP30 RRP1B THOC3 MTA3 IGF2BP3 STUB1 PLRG1 UMPS MRPS7 H1-3 ATXN2L SNRPE CCDC59 SAP30BP PSMB1 H2BC4 SRSF5 NAA50 PA2G4 VARS1 DCLK1 BAIAP2 RCN2 IWS1 RPL23A NDUFA8 TRAP1 EIF4A3 MCRIP1 HABP4 ANAPC1 EIF3H DYNC1LI1 KHDRBS1 PSMD12 PHC2 MRTO4 RCC1 GTF3C4 TFIP11 EIF3D DDX23 SF1 RPS19BP1 WDR74 PRPF38B THRAP3 SEPTIN11 ZNF146 HSPB1 DNAJC10 RAB7A GDI2 SLC25A13 EIF3E ARF4 ETF1 CYCS ACLY PPP1CB YWHAQ DNAJC3

Column: 41467_2025_62099_MOESM5_ESM.xlsx-ALV-04-076-01-Gene_Symbol
Genes (1376): NCBP1 SNRPA1 PRDX2 ATP5F1C PSMA6 ABCE1 RPL23 ACTR1A PSMD7 ALDH18A1 ZC3HAV1 CDC5L CHD4 MAGOH DCXR MRPL9 MTPAP POLR1G POLR2C ELMO2 ACAP2 RPL15 SEPTIN3 PRMT1 RPL7 PDIA4 TMA7 ARPIN NUDT21 POLR1B SRP72 ACACA RAVER1 NSA2 HNRNPA1 ZMYM2 GATAD2B MTREX PSME2 PSMB1 PHC2 CTNNA1 CCT4 DHX15 ATP1A1 MAP4K5 MACROH2A1 ERGIC1 IGF2BP1 PPP1CA SEPTIN8 FAM162A DOCK7 ANAPC1 AP2B1 DYNC1H1 RPN1 SMARCC1 HMGB2 PRPS1 RNF2 PSMD4 CDC23 SLC25A13 WBP11 DHX38 SALL4 MTHFD1 RBM14 PSMG1 CKMT1A WDR33 MNAT1 ALDH3A2 WDR5 AHCY ZNF207 EIF2S1 SACK1G DERA EML4 PRPF38B MYH9 MRPL39 MSN MCM3 SNRPA CALR ASCC1 PATZ1 AGO2 RPLP0 MCM5 TJP1 CCDC59 RPL13 GLYR1 TUBA3C RPL7A RIOX2 CSTA H2BC4 BCHE GIT1 CAND1 FECH SRP19 CHLSN SNRPE DSG1 NDUFS3 SEPTIN2 PSMB3 EXOC4 MAP4 ZW10 KLHL9 ZNF768 TRMT6 RPS7 RAN SNRNP70 TCAF1 SRSF9 MAP7D2 EIF4G1 SND1 NXF1 EXOSC7 HNRNPH3 LRPPRC RPS17 DEFA3 FEN1 TRIP13 NUP98 RPP38 FUBP1 PYCR2 CCT2 RPL6 EEF1E1 CNN3 EEF1G TUBGCP3 SRP9 IPO7 RBBP7 DENND1A CAPZA1 CCDC124 EXOSC9 STIP1 HSD17B4 GANAB ALDOA SASS6 YWHAB SMC4 AIFM1 ADAR RRP1B IDH2 TUBA1A RCC1 HSPE1 H1-10 WDR18 RAB7A TRIM28 PGAM1 RPL36A DDX50 STAG1 PSMD13 ZBED3 EIF2S2 UBTF IMPDH2 HNRNPUL2 PSMB2 H1-0 RPL35A DDX23 PSPC1 PFN1 SLC25A12 PPIH EIF4G2 PDHB ZCCHC8 RPS19 RPL14 HNRNPA2B1 MRRF QARS1 MCM6 PCMT1 NBR1 OGT CHCHD3 MAPRE1 CAD NDUFAF4 AVEN DYNC1LI1 ZFR EIF3F PYM1 ELOB MRPS35 COPA EEF1A2 PPP1CC KDM1A WDR59 SERBP1 SSRP1 NOP58 MRPL43 CBX3 CHAMP1 RBM22 SRP68 UGGT2 RRP7A MCTS1 RPL11 EIF3B RPL10 PMS2 RPL7L1 RCC2 HTATSF1 RPL27 PSMC6 PNPT1 PSMD10 HSPBP1 CFL1 EIF2B5 FMC1 PDHA1 MRE11 NKIRAS2 PRPF6 XRN2 GLUD2 ZNF316 STMN1 CPSF7 STRBP HSP90AB1 RPS24 CSTF2 CNP EIF2B3 EIF3L ZRANB2 OPA1 SNRPD2 RPS8 ENAH RAD21 SSB IARS1 RPS4Y2 RCN1 FBXW5 FYTTD1 VPS26A KPNA6 MRPL1 SNRPD1 DNM3 SMARCD2 RBM17 UMPS MRPS17 C1orf35 HNRNPF RAD50 ZNF672 RPUSD3 GALC RANBP2 CKAP5 GLUD1 CRYBG3 CLTCL1 RAE1 RPS3 RPAP3 MRPS16 SLIRP ARGLU1 AP1B1 RMDN1 HNRNPH1 NPM1 C3 ADNP PSMD5 U2AF1 PLG DNM2 PSMC2 BANF1 RNF166 PSMD12 TRIM33 FUS RFC4 FOCAD RBMX LIMA1 TCOF1 HDAC6 PUF60 COX4I1 CWF19L1 IGBP1 POLDIP2 PABPC4 MAP7D1 DYNLL2 KHSRP GADD45GIP1 RPS29 SAP30BP PCNP TXNL1 RBM28 DPYSL2 CLPX TSEN2 PPWD1 DSP CNOT9 UQCRC2 PRPF8 TOP1 SLC25A3 SF3B4 DDX18 MATR3 CCAR2 TAF4 OIP5 TOMM34 EXOSC2 TRMT10C DDX3X SEH1L GTF3C4 IKZF2 PDS5B WDR82 RSL1D1 POLR2H YWHAG SHMT2 CALD1 CCNB1 DDC NAP1L1 PSMB6 SMARCC2 FRG1 ENO1 ATP5F1A XRCC5 LMNA FSD1 HIP1 ENY2 DCTN2 PSMD14 LDHA RPS5 PPP2R1A PPIG TUBB4A KLC1 DNAJA2 UCHL1 SF3A1 GART MAP2 PLBD2 EIF1B SAPCD2 AP3B1 CAP1 SKIC3 DNAJB11 MYBBP1A SRRM2 EIF2B1 PHB2 HNRNPUL1 PPM1G RPS12 TPI1 MIS18A KIF5B USP35 TTC5 RPL26 PSMB7 ELOC MRPS27 RPS28 EIF4A1 BSG FARSA EXOC1 DDX5 XPO7 RPS23 NDUFS2 SLC25A6 PRPF4 CSTF3 DIABLO TBC1D5 AAR2 G3BP2 KDM4C GIGYF2 EXOSC10 CDKN2AIP RAF1 HNRNPA3 NDUFAF3 EED RTL1 SEC13 DDX6 CCT7 CCT8 TMEM33 REPIN1 KIF22 SEPTIN9 ELAVL2 DDX21 LARP4 LMNB1 DDX39B PSMD6 U2SURP MAD2L1 COPE P4HA1 RBM34 TLE3 RP9 TUBGCP2 COG4 GPI DCAF10 CEBPZ EIF3M DDX1 CD2BP2 TIMM50 TUBB6 PSMA7 UTP18 SNX27 CBX2 WIZ HNRNPDL RPS19BP1 DARS1 CPNE8 DNAJC10 MARS1 SFN MYO1B POTEE DNAJC9 CBX8 MTHFD2 NOP10 GNL3 CSTF1 HNRNPA0 RSRC1 GPATCH4 GTF2I SAP18 RPL12 AKIRIN2 RBM15 GRWD1 RFC2 RPSA RCN2 PES1 QTRT1 VIM PRPF3 ELAVL1 PFKP BCAS2 ATAD3A ARCN1 MRPL19 YARS2 HDAC10 ASL RPS15A CHAF1B SRRT TCP1 HNRNPD GOT2 VPS51 DKC1 USP39 FASN RPS4X PA2G4 HP1BP3 FSCN1 NUP50 MCM2 NOL6 TXNRD1 SKP1 RPLP2 DHX33 NME1 SETSIP VARS1 ERH CMSS1 HNRNPU WAC CFAP20 GFM1 TKT LRRC59 TFAP2B RDX HNRNPM PCBP1 KNOP1 STEEP1 TFAP2A SMG8 GATA2 RANGAP1 DHX30 RBM10 RPS11 AARSD1 ACADM VAT1 HSPA1A ATXN2 RPS9 RUVBL1 ATXN10 CNOT10 FDFT1 MYL6 RFC3 CSE1L NOP53 TPP2 FKBP3 SMC3 TUFM FH EWSR1 H2AZ2 GCN1 POLR3E PHF6 ILF3 ZBTB44 DPYSL5 PSMA5 TRUB2 GFPT1 LIN7A DHX40 SNU13 CENPV PGK1 SRFBP1 CORO1C CCT6A ALDH16A1 SF3B6 SFPQ COPS3 MCM7 VPS16 NOP16 CTSB UCHL5 ARRB2 SRSF5 TRIP4 UTP4 NUP214 PAICS VRK1 MYH10 RPS13 FHL2 IPO9 RCL1 MDH2 CALM2 PHB1 LARS1 CSNK2B TUBG1 INA UBR2 PKM ATP6V1B2 CBX1 SMC1A PCMTD1 PPOX RBPJ ASCC3 NSF NELFE PEBP1 UBAP2L COPB1 AQR EIF4B PRAME IK NOP2 COPZ1 SLC25A4 CDC73 CHTOP TSLIG3B USP7 PFKM RPL38 EEF1B2 RPL23A ZNF346 RBFOX2 HTRA2 PAF1 ZNF827 ZNF664 SF3B5 SUZ12 PSMB5 PSMD3 CLPB WDR48 HSPA2 GTF2F1 MCMBP VIRMA SF1 ACTL6A POLR3C HSPA4L TIMM13 MRPL14 UPF1 OXSM ARHGEF7 PSME4 PSMA3 MRPL3 S100A9 ACADVL SMG9 PSME3 EHMT1 PDK3 NAGLU UBE3A WDR83 PDLIM5 ACLY WDR12 CTNNBL1 PSMA1 G3BP1 TCERG1 ACTR2 RPP30 PIN4 PSMB4 PPIL2 NUP35 LRCH2 ZCCHC17 SERPINH1 ALB HNRNPAB H2AX FKBP4 PRRC2C PARK7 GTF3C2 EMG1 DNAJB1 CSNK1A1 BCLAF1 TBL1XR1 ILF2 VPS26B RBM25 AP2M1 NARS1 NHP2 MRPL12 DEK CDYL POLR1F DAP3 SF3A2 HSD17B12 CPNE9 PLOD1 FAU RPL31 EIF4ENIF1 SEPTIN11 RRP9 RSU1 HSPA6 FXR1 DNAJB6 MCM4 FARSB YWHAQ MRPS11 HSPA9 ROGDI POLR3D RPL8 EXOSC3 P4HB PSMD1 TRIM21 MRPL10 HSD17B10 DDX41 SCML2 SF3B1 COXFA4 TUBA1C YTHDF2 DCX SAP30 HARS2 IFIT5 RBBP4 FBL CCDC86 CCT5 ECD RACK1 CDK1 EIF3E INSM2 JUP RPS27 PPA1 ZNF22 EIF3G ZNF219 TUBB1 RPL32 GIT2 RPS2 CRBN PDK1 AP2A2 EIF3D ASCC2 SEPTIN6 RBM7 SPTBN1 PTBP1 MRPS23 TLE4 STAG2 NLE1 EZR YBX1 ZNF512 RPL21 SRP54 SLC25A5 RPL3 NDUFAF2 SMARCB1 CRIPT MORF4L2 GSK3B SSR4 TPM1 ZBTB39 BAG2 WAPL GAP43 MTA1 EIF3K PTGES2 PDLIM7 PSMC4 DDB1 PRPH RBM39 MFAP1 CNOT1 EXOSC5 ISYNA1 CCNK EXOSC1 SKIC2 ACIN1 AURKB L2HGDH HADHA RPL22 H3-7 MRPS28 SYNCRIP SART3 MAGED2 NDUFA5 PPP6C POP4 SPTAN1 POLR2B HNRNPCL3 CCT3 SHMT1 PAXX PINX1 EIF3J TACC2 UBR1 PHF5A HSPA5 NCBP2AS2 MRPS18B YARS1 GSTP1 POP1 TRA2B CWC15 SERF2 CNDP2 ABCF1 EIF4A3 PLD3 DBH POLR2A RPL28 PSMC5 ADRM1 DHX9 COPG2 METAP1 GNB2 PSME1 DNAJA3 RPL27A DCLK1 FHL3 GSPT1 PRDX6 PRDX3 PDS5A WDR3 RAB3GAP2 MRPL33 CSTF2T INTS13 EIF4E NEDD1 AIMP2 CTSC NDUFA8 CDK9 DYNC1I2 NTPCR TSSC4 POLR1C NUP188 CAPZA2 RPL35 ATXN2L HSPA4 FKBP5 HSPD1 DNAJA1 TUBB CSNK2A2 CTU1 FUBP3 SNRNP200 CYCS GPHN HDGF WDR43 SSBP1 SNRPF RPS20 AFDN SMC2 EIF3H PAK1IP1 ALYREF DTD2 MAP1B LBR CSNK1A1L AURKA CCDC134 GDI2 ZWILCH SF3B2 DDX39A MSH6 BASP1 HNRNPL GTF2F2 PSMD8 PRPS2 KLHL13 YWHAE SEPTIN7 VCP KARS1 TRIM29 HNRNPR PABPC1 BUB3 POLR3B MRPS12 TFB2M SRSF2 XRCC6 VPS53 NCDN RPL37A POLR1D NDUFA6 CEP170 CLTA NHEJ1 NUCLEOLIN FNBP1L KAT2A BUD31 PRPF19 PHGDH PCMTD2 HNRNPK EBNA1BP2 MRPS7 MOGS ELP1 PPIL4 VPS4A TUBA4A LRRFIP2 IWS1 EIF3CL CDC27 MIOS ZC3H11A NONO MTA3 ACTG1 ATP5PO DCAF7 AIMP1 SYN1 HDLBP PNO1 UTP15 LARP1 PPA2 DDA1 CIRBP HNRNPC NUP155 MRPL37 NOMO1 DNM1L NOP56 HSPH1 POLR2E PCBP2 THAP12 FBXO21 PSIP1 PPIE LDHB RPL3L ACOT8 POLDIP3 RPS10 MORF4L1 PCNA NSRP1 THRAP3 TUBB3 NDUFA9 KPNB1 RPL18 HABP4 CTNND1 SARNP KPNA2 PAXBP1 TPX2 TRA2A CAPRIN1 VWA8 PRDX4 NASP GPATCH11 PFKL COLGALT1 PSMC1 TBK1 RBM8A HMGN5 MRTO4 MYL12A COPS2 MRPS15 PDE4C ANAPC4 TXLNA SARS1 GMPPA DIMT1 FLNC KAT8 RPL36 EIF2A CTPS1 SRPK1 SNRPG ARPC2 SRSF1 TAOK3 NBN EAPP DDX49 RPL34 ME2 EFTUD2 DRG1 ABHD10 FLII NMT1 HDAC1 TCEA3 NOSIP DSC1 NDUFS1 ZNF692 EIF2B4 NUMA1 AP3M1 PRKDC WDR7 MRPL16 AP2A1 PRPSAP2 ALKBH5 MRPL11 PPIL3 SNRNP40 ERCC2 EPRS1 RPL9 YTHDF1 SNW1 CDK11A SMU1 VPS33A MBD3 SNRPB2 MED15 PBDC1 MTA2 EDF1 MCRIP1 ZNF146 DLST C11orf98 IGF2BP3 GNE ALDOC SMNDC1 ESYT2 AP3S1 PLRG1 RTRAF RPL18A NIPSNAP1 GLO1 DDX19B RARS1 HSPB1 SMARCE1 VPS35 VPS29 API5 CMBL WTAP EIF4E2 CSNK2A3 RO60 H4C1 SRSF7 NUP93 GLUL POLR3A SLAIN2 RPS15 C1QBP AGK PPAT KHDRBS1 LUC7L3 VASP MYEF2 H1-3 DNMT1 CARD9 PPP2CB MDK XRCC4 ATP5F1B KLC2 WDR74 CACYBP PTPMT1 FLNA HSPA8 WDR77 SRP14 ERAL1 THOC6 MAB21L1 CMAS CSDE1 MRPS31 PDIA3 PYCR1 TSLIG3A KIF5C ELAVL3 PSMC3 PPIB RPS25 PRMT5 RCOR3 NUP88 RPS3A SRPRB H1-5 KLC4 RPL5 CSNK1E RBM4 ABCF2 ACTN4 NAA50 SRSF3 MANF MRPS9 RCOR1 GSS PRRC2A WDR11 HRNR LANCL1 NCOA5 APEX1 EDC3 PLOD3 MYL6B EIF3I DDX47 GNAS TARDBP EEF1D ETF1 NUP62 THOC3 GATAD2A ETFA CSNK1D CUL1 SART1 PRSS3 CHCHD2 RUVBL2 TCP11L1 DCTN4 DDX28 NEFH POLR1A FBLL1 RPS16 MAOA ZBTB16 GAPDH CLTC SYNJ2 DHX35 ACAD9 PRPSAP1 TFIP11 ANAPC7 LMNB2 ARL6IP4 SUB1 ACAT1 TFAM RNPS1 SRSF6 ACTR10 MKI67 EIF2AK2 VPS50 RECQL EIF2B2 TBL3 GTF3C5 ARF4 CPSF1 CALU RTCB U2AF2 SMARCD1 PSMA4 UBE2NL SDHB COPG1 DDX17 HK2 PPP4C NDUFS5 NUP153 RPS26 ZNF655 DDX46 MDN1 SPAST SEPTIN5 DCTN1 VAPB RALA HCFC1 MSI2 RPL17 OLA1 SF3A3 COPB2 MARK2 EIF3A DNAJC3 EEF2 PSMD11 IKZF4 DECR1 FCF1 RPS14 POLR1E PDIA6 GAR1 CCDC137 RPS6 HDAC2 SUPT16H RPL19 SUGP1 TUBB2A SMCHD1 TRAP1 DIS3 RPL24 NAP1L4 KIF2A HSPA1L NOL11 SKIC8 MRPL13 PSMA2 PARP1 STRAP CUL2 SLC4A1AP RPS27L EIF6 TMPO SAMHD1 RPL30 ATP5PD SNRPD3 RPL4 PFDN2 NOLC1 HSP90B1 TRMT112 ALDH1B1 HSP90AA1 PPP1CB USP14 HNRNPA1L2 EIF2S3 PAAF1 SF3B3 MRPS25 PSMD2 TOMM70 RCOR2 TCF12 PNN DERPC ALDH7A1 INTS14 HELLS THOC1 PAFAH1B1 HADHB YWHAZ MARCKS HNRNPH2 SNRPB CAAP1 CCNH RPS18 PPT1 GTF2B POTEJ CDK7 DARS2 RFC5 RALY RAB11A ACSL3 BAIAP2 ACACB SET LIG3 TRMT2A CHERP CAPZB TARS1 STAU1 ARHGEF6 RPL10A PGAM5 LRRFIP1
